Paper: PMC9972222
Gene lists read by software from the paper's tables and supplementary files (Rummagene). Names were converted to human gene symbols, whatever the organism studied; row order is not kept.

Column: DataSheet_1.csv--symbol
Caption: The IL-1 gene set was sourced from an exhaustive literature review ( **Table S1**)  Click here for additional data file
Genes (19): IL18 IL18R1 IL1A IL1B IL1R1 IL1R2 IL1RAP IL1RAPL2 IL1RN IL33 IL33R IL36A IL36B IL36G IL36R IL36RN IL37 IL38 SIGIRR
